Gene lists read by software from the paper's tables and supplementary files (Rummagene). Names were converted to human gene symbols, whatever the organism studied; row order is not kept.

Genes (12): KCNH2 CAV3 KCNJ2 KCNE1 SCN4B KCNE2 SNTA1 SCN5A ANK2 KCNQ1 AKAP9 CACNA1C
Column: v1.xml-Table_1-Gene

Paper: PMC2930837
